Paper: PMC8531369
Source: Rummagene, which extracts columns of genes from supplementary tables. Genes are given as human symbols even where the study used another organism, and not in the table's order.

Column: 41598_2021_99870_MOESM1_ESM.csv--Gene_Symbol
Caption: \usepackage{mathrsfs} \usepackage{upgreek} \setlength{\oddsidemargin}{-69pt} \begin{document}$$\pm 1$$\end{document}±1 standard deviation with preimmune levels (Supplementary Table S1 and **S2**)  Supplementary Information 1
Genes (341): CACNA2D2, NAP1L3, ZBTB21, ARL4A, ADGRG5, IL2RB, PHAX, RIOK3, ABHD13, DTHD1, GZF1, CIMAP1B, NDUFA5, MTHFD2, KLRC2, APOL4, JAK2, DUSP5, HERC5, IFIT3, TGM2, LAP3, AUTS2, PRMT2IP, PLEK, PLK2, ELL2, GBP2, SNX10, NAMPT, PTCH1, DNAJC21, RNF19B, RHOU, DYSF, LMNB1, MAPK6, UGCG, DENR, SECTM1, SCML1, SBDS, STX11, UCHL3, LTV1, IER3, RASGEF1B, CWC15, PSMD6, ATP6AP2, OSM, ITGA2B, PRRG4, SCO2, DET1, TFAM, SHISAL2A, CCT6A, IKZF2, MYBL1, NPC1, IFI44L, OAS3, PRDX3, IL7R, LGR6, BCL6, IGF2BP2, TMEM140, ANKRD22, SLC25A33, ALDH1A1, RCN1, PSMC1, B3GNT2, SNRPD1, PMAIP1, CAPZA2, EPHA4, ITK, SAV1, PPIF, SKAP1, KIAA1143, FCMR, COMMD8, SHTN1, OAT, PYHIN1, ENOPH1, EIF1AX, IFITM3, RIPK2, CCNL1, SERINC5, EPB41L3, ACP1, HBD, SPCS3, FFAR3, RANBP6, SERPING1, SLFN14, UBXN10, CDC25B, B3GNT5, SLC2A14, DNAJC3, BPGM, RAMAC, RBM4B, TENM1, PDCL3, GBP5, TAF13, ATP2B4, TMEM45B, SMOX, CENPU, HDIP1, CMPK2, ETF1, SYF2, AGPAT4, SCML4, FAS, OLR1, TNFAIP2, PAIP1, TYMP, SCARB2, KBTBD8, YBX3, PPP1R15A, DUSP10, CXCL11, MSR1, VEGFA, LILRA3, THBS1, GADD45B, PNPLA8, CYP51A1, TAS2R19, PRXL2C, SLC15A3, DIP2A, ZFP36, IRF1, NLRP3, KLRC4-KLRK1, EREG, MYOF, SPRY2, NET1, ACSL1, BCL2A1, RNF11, PSTPIP2, KLRC3, KLF10, TBX21, PDGFD, LBH, RGS1, SYNE1, DOCK4, THOC7, HOOK3, FBXO33, PDE4B, RUNX2, ATP1B1, DNTTIP2, MT1G, GBP4, KLF4, HPRT1, RPF1, EPSTI1, NFKBIZ, TMEM167A, LRRK2, MGAT4A, SETSIP, BCL3, FRMPD3, DUSP3, CD83, BLVRA, OR2W3, FFAR2, DUSP1, RRS1, PTGER4, C2, TMEM63A, NFIL3, ATF3, DENND2D, CDKN1A, G0S2, CENPN, CSRNP1, UBE2D1, CLSTN3, DDIT3, ADNP2, CD69, CFL2, TJP2, JMJD6, CLEC6A, CEP78, IFI35, PPP1R10, EOMES, IDI1, ZNF124, HLA-DQB2, GAB3, FLNB, C1QB, LAMTOR3, CD84, SMCO4, CNBP, SLFN13, ASAP2, IDO1, ZBTB1, POLR1F, RBM7, PLAUR, DEK, PTPN2, NAP1L1, HBEGF, MT2A, FCRL3, SAMSN1, SIDT1, WARS1, BCL2L11, ING3, TCN2, KLHL15, BHLHE40, POPDC2, IFRD1, SGK1, CMTM6, PFKFB3, FOS, SNCA, PPA1, NR4A3, GMPR, FGL2, IFIT2, TUBA1A, DNAJB9, TOX, ALAS2, CLIC4, CA5B, DTX3L, NR4A1, DNAJA1, SLA, PLEKHF2, DDX21, IFIT5, ADGRG1, PI3, FAM204A, GOLIM4, LAMP3, KLRG1, RAB20, PSMA4, DRAM1, DRC2, CXCL9, UFM1, BECN1, CXCL10, PLEKHO1, PTPN4, SOCS3, TRIB1, HEMGN, H2BC21, PARP14, PIGA, ICOS, PRKCQ, EPB42, ZNF589, CCDC59, STAT2, SLC30A1, LGALS3BP, SEC11C, CCR7, LACTB, YOD1, GNB4, DBT, PSME2, HLA-DRB1, KREMEN1, SDC3, SAT1, SLAMF8, APOL1, ICAM1, ZC3H15, GK3, YPEL1, KLRD1, PTGDR, ERP27, NCALD, HAUS3, PARP9, TWF1, RFC3, TMEM116, PRF1, STAT1, SMNDC1, COQ10B, MRPL44, CBLB, IL1B, RMND5A, OTUD1, SOD2, CTSL, FRMD3

Column: 41598_2021_99870_MOESM2_ESM.csv--Gene_Symbol
Caption: Supplementary Information 2
Genes (135): CDK1, TMEM156, PLAAT2, PLPP5, PDIA6, TPX2, H3C13, CXCR3, ALAS2, MYO1D, SGPP2, ALG14, POU2AF1, TEX9, ITM2C, CEMIP2, CAV1, AURKA, GLDC, MZB1, SEC11C, ELL2, TPD52, SLC1A4, CD79B, CCL20, VAV3, GPX7, CCNA2, CD27, SLAMF7, RGS13, BUB1, CDKN3, H3C8, JCHAIN, RFX3, H3C2, GPRC5D, MYBL2, DTL, NUSAP1, NUGGC, FCRL5, BHLHE41, KNL1, TNFRSF17, UGT2B11, RAB30, PIP5K1B, COBLL1, H3C7, DSP, PDIA5, TOP2A, CD79A, EAF2, CHAC2, SLC16A6, APOBEC3B, ASPM, OSBPL10, EPB42, RASGRP3, IRF4, LGMN, LMAN1, CHN2, GPR160, SHCBP1, NT5DC2, RRM2, AHSP, ERLEC1, MAN1A1, DHFR, SLC35F2, TUBG1, SKA1, AQP3, LAX1, LAMC1, DCAF12, TENT5C, DENND1B, REXO2, DERL3, BLNK, PERP, LARP1B, H2BC14, MYBL1, H4C14, PHGDH, H3C12, H2AC17, TP53INP1, E2F5, H4C13, MKI67, KIF11, CCNB2, WDR76, HSPA13, TMEM204, DLGAP5, ZNF215, MOXD1, ZBP1, TOP6BL, DCUN1D1, TSLIG1, DENND5B, SERPING1, FAM169A, PARM1, GGH, CENPN, SPATS2, CDC6, STARD5, SEL1L3, NME8, H1-5, MANEA, UGT2B17, CPNE5, ESCO2, ARHGAP42, HBD, CD38, TYMS, FBXO16, PNOC, KLHL14
